Paper: PMC8817022
Source: Rummagene, which extracts columns of genes from supplementary tables. Genes are given as human symbols even where the study used another organism, and not in the table's order.

Column: 41598_2022_Article_5447.nxml--S_cerevisiaeb
Caption: development of the ∆drnB strain (Fig. 2B and Supplementary Fig. S4). Only one position, 26S-Am**1**  Sites of 2′-O-methylation in rRNA with guiding box C/D snoRNAs in D. discoideum and further speciesGuided byCD18CD35CD8CD21CD25CD19CD7CD10CD20CD29CD37CD1CD16 (+ 6)fCD28CD12CD24CD9/13CD16CD33CD27CD31CD17/32CD4CD14CD12/34CD34CD26CD2/3CD30CD22CD13CD5CD36CD6CD38CD11CD15CD23
Genes (27): ANPEP, CD14, CD19, CD22, CD24, CD27, CD28, CD33, CD34, CD36, CD37, CD38, CD4, CD5, CD6, CD7, CD8A, CR1, CR2, DPP4, FCER2, FUT4, ITGB1, ITGB2, MME, PECAM1, TNFRSF8
